Gene lists read by software from the paper's tables and supplementary files (Rummagene). Names were converted to human gene symbols, whatever the organism studied; row order is not kept.

Genes (11): SMC1A, CDK1, NCBP2, DHX15, SNW1, CDC5L, SMC3, SMC4, KIF15, SMC2, NCBP1
Column: fcell-09-672159.nxml--Gene
Caption: 11 genes that shared a high degree and betweenness were defined as “high hubs” (**Table 2**)  The 11 CDEGs with the highest values of degree and betweenness in the PPI networkCDK1CDC5LDHX15NCBP1SMC3NCBP2SMC2SMC4KIF15SMC1ASNW1

Genes (41): ATR, ATM, XRN2, PCF11, HMMR, DCTN3, CENPE, FANCI, CDC5L, NCOR1, CENPF, SMC3, AKAP9, WDR43, TOP2A, KIF15, CDC27, PSME4, NIPBL, TPR, KIF23, ASPM, SMC1A, ABCE1, NOP58, KIF11, TPX2, NCBP1, CDK1, CKAP5, CUL1, PLK4, EZH2, COPB2, SF3B1, SNW1, DHX15, SMC2, NCBP2, SMC4, NSF
Column: Table_4.XLSX-41_hub_genes-41_genes_with_high_degree_or_betweenesses
Caption: betweenness not less than 300 (bottlenecks) were highlighted. Finally, 41 genes were screened out (**Supplementary Table 4**)  41 Hubs and 11 modules from PPI network  Click here for additional data file

Genes (1333): MYO5C, USP47, UGGT2, OGFRL1, GALNT7, ZNF117, ZNF33B, CUL1, ZFP62, SGK3, SMC6, RHOG, GCFC2, IFRD1, EEA1, ANKRD17, EIF5B, STK38L, PLA2G4A, KBTBD2, ZNF28, ACE, SDC1, EMD, LMAN1, GCLC, RNF19A, SREK1, ZNF253, TGFBR1, CERS4, GOPC, GGTLC1, SMC4, ZNF292, DOCK7, SEC63, GCC2, CAPRIN1, TBC1D23, ZNF100, EIF1AX, LRRC40, SRP54, INVS, ZRANB1, PLK4, SLC22A17, SREK1IP1, CCNE2, COX8A, USP8, FCHO2, ZNF518B, ZNF718, NHERF2, MAP3K7, FAXDC2, USP9X, BRWD3, MMP8, HEY1, SLC25A13, ERO1A, PGM3, ZNF84, DHX9, PCBP4, TRAPPC6A, MANEA, NCKAP1, XRCC4, SHTN1, TM9SF3, PYROXD1, ADK, VPS54, UPF2, STIL, COG5, TGS1, ECPAS, ZC3H12C, VPS50, LRP10, CDC42BPA, TSPAN4, PKN2, FAM151B, KIAA0586, PALB2, EIF2AK2, RDX, PNPLA8, FKBP14, ZNF322, PIK3C2A, ALDH3B1, MYRF, MCTP1, HAT1, SPOCK2, JUND, BIRC2, ACAP2, WBP2, CASKIN2, DPYD, XRN1, MOSPD2, POLR3B, ZBTB35, ATR, ITSN1, MORF4L2, DEXI, EPS15, IREB2, HNRNPA2B1, RAB1B, FLYWCH2, PI15, SNW1, CDC40, SCARB1, EZH2, SPAG5, DIS3, ZNF429, PDE1A, LSG1, VPS8, USPL1, PPIG, TMEM258, RABEP1, PPIP5K2, HSDL2, HACD3, PAPOLA, CALD1, PTMS, ABCB7, KANK3, ZNF347, CANX, LIG4, TAB2, PRPF38B, OTUD6B, BOD1L1, ERI2, CCSER1, SOX17, STXBP3, KIF5B, ARMC8, WDHD1, TRMT112, PUS3, ZNF737, MAP7D3, TAF1B, DNM1L, CLDN5, XRN2, RNF167, COPS4, AGER, RAB3GAP2, SRBD1, CCDC59, OSBPL8, SMARCD2, KPNA4, UBR5, IFI27, OXR1, TXLNG, PLS1, ZNF148, SHPRH, PALS1, GUF1, ZRANB3, ITPR2, EXOSC9, ZNF708, IFT74, TUBG2, ZNF808, LARP4, FGFR4, CCT2, FASTKD2, TNPO1, CHTF8, EIF2S2, SF3B1, SMC2, PPIL4, RO60, KPNA3, FBXO5, KIF20A, DICER1, CALU, CCDC171, COPS2, DDX60L, TSPAN7, GDPD3, CADPS2, ZBTB33, EPRS1, GBE1, NUP88, METTL14, MPHOSPH9, PHKB, YTHDF3, PKN1, ERI1, ZNF43, TANK, KLK11, SYCP2, TMEM140, PPP1R11, RAB27B, ZNF493, SUCLA2, ARL2, ZNF426, RGPD1, PUS7L, PLCB1, DHX36, BACH1, GSTM5, CNST, LTN1, G3BP2, VPS28, FOXF1, RBM27, TPP2, MALT1, ALMS1, ZNF136, UBR3, OSBPL11, INTS13, USF3, EIF5, MMP1, VPS35, FAM171B, PAPOLG, CKAP2, MND1, CHM, RASA2, ZNF350, PDLIM2, TAX1BP1, ZNF354B, PCF11, MCM8, EHBP1, RNF6, ME2, CIRSR, SSB, RESF1, IDE, ZNF143, CAVIN1, EIF2A, BLOC1S6, RPGRIP1L, RABL3, LDHB, MDM2, CCDC18, SAR1B, BRWD1, LCOR, ADRB1, LTV1, HEY2, DMXL1, ASPM, SHOC2, CEBPZ, SLC7A11, ATP6V1A, USP25, TRIP12, ROCK2, RRM2B, CASK, ST6GALNAC2, CFH, ANLN, RIF1, NCAPG, ACAT1, FNBP1L, PPP2R3A, STXBP4, SACM1L, TSPAN9, NBPF8, EIF3A, SPAG9, SYTL2, MIS12, HECTD1, FARSB, LTBP4, KIF11, RIPK2, NEMF, IMPA1, THUMPD1, FMNL2, NSUN6, PSD3, WDR3, MAP3K20, RSRC1, PJA2, SUPT16H, XRCC5, NKG7, ZZZ3, FAM13B, DNAJC13, DMTF1, CCT5, PDGFB, MTMR2, SENP1, NMUR1, RSL1D1, NDUFS1, FAM91A1, BTAF1, MPDZ, MGA, CENPU, AHCTF1, HBS1L, ZFX, MIA3, SPDL1, PTCD3, LGR5, DDX3X, MTM1, SLC15A3, EXOC1, ZNF33A, FBXO38, PLLP, PRPF40A, MAPK3, CEP170, NCBP1, SLC75A1, NAA15, CDADC1, LRPPRC, HIVEP1, ST6GALNAC6, ALAS2, ITSN2, BECN1, COX7A1, RHBDD2, ZNF525, ESF1, FRS2, ODF2L, RFC1, GNL2, STT3B, LUC7L3, GPBP1, GPR108, RICTOR, GSTP1, RBM39, BRIP1, ZNF567, CD82, ANKRD36B, LYRM2, TNNC1, NCOR1, NIN, ZNF507, NARS1, BZW1, NF1, TOGARAM1, TRIM33, ARHGAP12, KNSTRN, MRPL11, SMAD7, SDCCAG8, AHI1, GTF3C3, WDR43, VSIG2, PIGQ, ARID2, SMC3, ATRAID, DNAJC3, GDAP2, IFNAR1, DCTN3, ACSL3, SWAP70, SPTY2D1, ESCO2, MON2, GNL3, AGPS, RSPO3, TBX2, ZFC3H1, CEP350, TRIP11, MMUT, ZNF780B, IWS1, APC, RGL2, N4BP2, IARS1, NAP1L1, HSP90AA1, RB1CC1, FMR1, ARL13B, CLIP1, DHX15, CAPN7, ZNF280C, RIOK3, RAMP2, SUZ12, NUCB2, NFE2L2, HIGD2A, ZNF431, MAN1A2, NUCLEOLIN, RAB11FIP2, ZNF638, APH1A, PPP2R3C, LRRC39, ATRX, RBPJ, SCAF11, ZNF184, CCDC88A, NEXN, TSLIG3A, ZBTB1, GALNT13, DDX5, PLEKHA5, RAB35, RAD21, ACADM, CST7, LYSMD3, MAP3K2, PPP2CA, TMEM204, STAM2, LPAR3, PRP4K, WFS1, CHD2, GOLGA5, GDI2, RSL24D1, DCLRE1A, INMT, CCDC14, ATG4A, ZC3H13, CKAP5, LRP4, ZNF654, CDC6, R3HCC1L, H1-10, EGFL7, BLOC1S1, FMN1, RAB18, CPAP, SPICE1, ZNF799, CTR9, ARIH1, TCP1, PSENEN, EIF3J, KLHL2, FGD4, BRCA2, NAA25, BLM, RRAS, KRR1, EEIG2, DCAF6, HINT2, POLA1, TOR1AIP2, HNRNPA3, TAB3, C1GALT1, ZNF675, SNX4, BNIP2, TRAPPC8, FAM135A, PMPCB, H2AC20, VMA22, RANBP2, TRPM7, CDC5L, KIF16B, TBK1, TTC21B, BCCIP, ARF5, NR1H2, TIMM17B, NBAS, EPC2, ELP1, ATP11B, ADAM10, ARCN1, SCN9A, SCYL2, NBEA, BLTP3B, SH2D3C, PGGT1B, PLSCR3, BLZF1, KPNA1, ZNF440, ALG11, TRIM2, NAA50, ABCD3, CCDC66, PGM2, TAF1D, UGP2, EPS8, PIBF1, BBX, PDS5B, SETX, RSPRY1, FAM167A, ADIRF, MKI67, DLG2, DENND4C, TOPBP1, JMY, DNAJC2, SRP72, SCN4B, UBXN2B, SEC24D, MAP9, SYAP1, NUFIP1, DSC2, SLC7A2, ZNF277, EHD3, FXR1, IQGAP1, UBR2, TMEM205, AKAP9, KRIT1, EFR3A, COX4I2, RAMP3, TCEA1, CPLANE1, AZI2, TNKS2, THAP7, RAD50, LTBP2, ANKRD36, ZNF614, CEP83, ZRANB2, SEMA3B, TLR1, DDX52, DYNC2H1, IPO7, MMP28, ICAM2, RPAP3, S100A4, DHX32, WNT7A, NCOA7, ATP6V1F, CCPG1, GPR146, COPB1, ATP11C, ZC3H15, GMPS, BACC1, NIPBL, TRIM44, ATP6V0B, DEPP1, TMF1, RPS6KA3, LIMA1, SF3A3, POGLUT1, SPOPL, RACGAP1, FRMD4B, SBNO1, PBRM1, MRC1, BAZ2B, PTPN2, MTDH, RTF1, RLIM, MIS18BP1, CA4, MANBAL, ANKRD12, GPRIN2, CEP120, ZNF302, PRELID3B, STARD10, IPO5, GTF2H1, KIF2A, UFL1, PPT2, RMP64, PHAX, HSP90B1, ZNF845, PHF20L1, COBLL1, DDX46, HSPA12B, FAP, DENND2A, KLHL4, ZNF468, CBX7, CENPF, STAG2, WASHC4, KNTC1, CFI, EVI5, ERGIC2, RNMT, BICC1, WASHC5, ERC1, TMEM263, CEP97, SNX2, TPX2, SEC23A, ACBD3, PTER, NOL8, EIF2S1, ABCE1, DLGAP5, BCLAF1, PNRC2, UBA6, AP3B1, RAP1GDS1, MFN1, BRCC3, RAPGEF2, ESCO1, ZNF354A, PLS3, DHX29, SCAPER, TAF7, CRIP2, VPS26A, KIF23, CHD1, TET2, MSANTD4, DCPH1, MIER3, MS4A15, UTP14A, AOC3, RARS1, WRN, MFAP4, RASA1, CEP55, TRIB2, CPAMD8, TTC3, IL13RA2, ARID4B, INTS7, PIN1, SNX13, ATAD2B, CARHSP1, ZNF140, ZNF486, CWC27, KIF18A, PLAA, HIF3A, AQR, PSMB9, NEDD1, CHD9, CHEK1, TDO2, TBL1XR1, USO1, MYCBP2, TMTC3, DNAJC7, CWC22, MTUS1, PNISR, OPA1, UTP20, SLC36A4, TYW3, BIRC6, TASP1, PPP4R2, DST, C5, CDC27, DDX1, CTDSPL2, CTSF, MPP7, NBPF10, SSR1, ATP2C1, FXYD3, DNTTIP2, DDX47, YTHDC1, KTN1, PPWD1, LARS1, ARHGAP42, GNAI3, CWF19L2, HDAC2, SMU1, GFPT1, HSPH1, NPAT, SLC39A13, FAM204A, ZNF91, LRRC32, TUT7, SUCO, ERCC6L2, PDS5A, RBAK, TBC1D8B, MAL, TAOK1, PLOD2, FAM133B, CCNC, HMMR, DNAJC21, CNTLN, ODR4, MPHOSPH10, SERTM1, PTRHD1, IQGAP2, SOX7, SRPK1, CTNNB1, PBDC1, CCDC25, RAPGEF6, CACNG4, HIBCH, KDM6A, ZNF644, CUL2, ZBTB11, TSHZ2, SLC39A10, METAP2, CSE1L, IPO11, GPATCH2, ASH1L, UTP23, TAOK3, EFCC1, GRAMD2A, SPINT2, HNRNPR, STAG1, GPATCH11, MRPL43, WBP1, UGGT1, NFXL1, RNF20, UBR1, RSF1, ATM, ZNHIT6, ANP32E, ZNF721, ARMC7, EDEM3, ADSS2, PRKDC, ICE2, ZNF254, SMARCA5, PHF3, CAND1, PHF1, FIBIN, DCTN4, TMEM53, RSRC2, LAMA2, MFNG, SCFD1, PKIG, NLN, EPHA4, VIRMA, TRNT1, CCM2L, FANCI, ETFDH, FBXL5, NDUFA3, LCA5, PIK3C3, PLRG1, AGL, ST8SIA6, WBP4, ABRAXAS2, SYNE2, BCAM, UTRN, ZNF14, GEN1, SACS, CRYBG3, RABAC1, ANKRD50, ZNF441, DMXL2, NRIP1, NUP107, HIGD1B, NOP58, ITCH, TAF2, ZFYVE16, TMEM144, COX5B, RFX7, TSNAX, TOP1, TNFSF13, UNC13D, SLC10A5, COIL, SPRTN, COPB2, LBH, ZBTB4, GPER1, SP100, ZNF37A, FER, KIAA0825, TMEM178A, CEP290, ZNF334, DIPK1B, FBXO30, SLU7, HOOK3, FERRY3, NRDC, RB1, EIF3M, FBXO11, NSRP1, NLGN1, FBXO28, DEK, PPP1R12A, H2AC6, LAMTOR1, USP7, HOOK1, POLR3C, YES1, NME3, ALDH1L2, ZNF267, RARRES2, YME1L1, STRN, PPP4R3B, SKIC3, PSMD14, BAZ1B, SYNCRIP, TBC1D15, SRSF10, CEP295, HIPK3, SELENOM, WDR36, SLC30A9, MYOF, ZNF432, DOCK6, MTMR6, FNDC3A, ZHX1, CNTRL, HELZ, TOPORS, ZMYND11, RBM41, KIF20B, SLC4A1AP, JMJD1C, ADGRL4, TIGAR, ZNG1E, ZNF286A, LZTFL1, KIF15, ERBIN, ATP6V1D, EIF4B, MYO9A, GOLGA4, DZIP3, KMT5B, ZNF616, KPNA2, DDX18, TLR2, ZNF510, GATA2, UPF3B, ELOVL6, HSPA9, CLIC2, U2SURP, CCDC43, MAPK6, ZNF146, USP15, KYNU, TEX10, PHTF2, HIF1A, USP34, SMARCAD1, ELF1, FAR1, IDH1, QSER1, TOP2B, VRK2, CIMAP1B, TSLIG3C, MFAP1, ACADSB, MGAT3, SMARCA1, CIP2A, MTF2, ASPH, POLD3, BMAL2, ZNF121, VPS41, ATP8B4, HSPD1, CFHR1, ASCC3, NCBP2, DAG1, HMGB1, HES1, PRELP, TWF1, ZNF92, PPFIA1, SSX2IP, S100A3, ANKIB1, CHMP2B, ATP2B1, PRR5L, MYO5A, VAMP7, DARS1, DPP4, CDK1, ZNF594, ECT2, THOC1, MLLT3, CAST, API5, HSPA13, REV3L, SMC5, CEP152, ZNF75A, PIK3CB, NSF, TFEC, TDP2, VPS13B, IL32, PRR14L, ZNF615, HSPA4, CNOT1, CD84, DLL4, HNRNPA1, SOCS4, NUSAP1, TRMT10C, DBF4, CEP128, HNRNPH3, ZNF570, DCLK1, CLOCK, NAPG, ROCK1, SEC31A, GRK3, IRAK4, RBM25, CCNT2, SHLD2, ATP13A3, BROX, GIGYF2, WAPL, PPP6R3, TLK1, PHF14, USP32, SENP6, ME1, SRSF11, BMS1, CA1, GOLIM4, SLC41A2, GOLM1, CEP135, PTPN11, PHIP, MTHFD2, ECD, TIE1, STK26, SEC62, CLTC, HLTF, ITGA3, ERCC6, MATR3, ANO1, WWP1, VPS45, DOCK11, ARFGEF1, DNAJC10, PRDX5, NUP155, MET, WFDC1, PCM1, LACC1, KNL1, IGF1, NBPF9, VPS13C, METAP1, VPS13A, PRC1, SYF2, ZNF480, MKNK2, FGF7, ZNF189, ZNF260, RANBP6, TARS1, CCDC47, DDX10, ZNF141, CDKN2AIP, BAZ1A, MTREX, ZNF518A, ZNF791, TMEM87A, DLG1, FNIP1, GAS6, DNAJC28, ANKHD1, CYSTM1, ZNF160, PNN, NBN, ITGAV, DPH3, MINDY4, CSDE1, SLK, ZEB1, ADAM9, ARHGAP21, ZFAND1, CEP112, CNOT2, ANKRD26, IL6ST, RECQL, NCOA4, TLE5, ZNF660, PAXBP1, SEMA5A, KIF21A, MBD4, PRPF18, MIOS, KIN, TMEM109, GDF10, G2E3, MCM6, CEP70, FXYD6, DIAPH2, SLMAP, HNRNPU, ATAD2, CRNKL1, RAB1A, GOLGB1, PDGFD, CLEC3B, C1orf198, USP1, DSG2, CST6, LRIF1, RIOK1, DLD, FAM174A, CAPRIN2, PSTPIP2, ZNF470, SEL1L, CDC34, ACE2, ZBTB41, CNPPD1, HSPA5, STRBP, ZNF724, NXN, CCP110, THOC2, SSH3, SLC61A1, ZNF770, IFI16, ZMYM2, PRMT9, PSMD5, ZNF451, PTPN13, CERT1, PSMD1, CENPE, ARHGAP11A, ICE1, BANK1, MYSM1, RTL8C, ARID4A, DNAL4, AGRN, CCDC186, EDRF1, MAN1C1, PSMC6, TXNDC9, BCAT1, ANKRD36C, SLC1A3, GALNT1, ANK2, PWP1, TOP2A, HSD17B4, ZNG1A, CFAP97, TASOR2, CHUK, NOS1, CLN3, SRFBP1, DOCK10, SH3GLB1, NOC3L, ENOX2, CD163, SPART, INTS12, GGNBP2, USP16, SAMD9, POLR2B, FRK, RRM1, NR1D2, NKAPD1, RIOK2, CLINT1, WDR75, ZNF12, CAMSAP2, IPO8, PPP1R14A, PIKFYVE, GAPT, CUL3, LARP1B, BDP1, GPM6A, PIK3CA, MED13, SMC1A, NAE1, PSME4, NMD3, CLIC3, ATP6V1C1, POSTN, CEP57, THUMPD3, LRRCC1, CPSF3, CCDC102B, EIF2AK3, CD2AP, DDX20, PRPF39, TPR, FAT1, CAVIN3, RBBP8, SLTM, POLK, CENPN, IBTK, ECHDC1
Column: Table_2.XLSX-CDEG-Table_S2A_1442_CDEGs_detected_from_CHD-PAH_CTD-PAH_and_IPAH
Caption: 2,345, 2,801, and 2,514 DEGs in CHD-PAH, CTD-PAH, and IPAH, respectively (Figures 1A–C and **Supplementary Table 2**)  DEGs detected from CHD-PAH, CTD-PAH and IPAH  Click here for additional data file

Genes (2139): RGS9BP, PIK3CB, PIN1, RRAS, DPH3, CCNT2, SUPT20H, SOS1, UEVLD, TIMM17B, ARAP3, VIPR1, EXOC5, GALNT13, ZMYM2, POLR3B, TNNC1, UPF3B, DSP, MYSM1, NSUN6, MCTP1, ZNF701, TOPBP1, PDLIM2, CXADR, XRN2, KIF20A, NCK1, SRSF11, TRNT1, CITED4, MCM6, USF3, MAPK3, WDR3, IDI1, ERBB2, MYO5C, ATP1B1, ZNF528, APBB1, MAF1, ANO1, NRDC, DARS1, CUL3, RSPO3, ZRANB2, TBL1XR1, KRR1, PYCR2, FBXO28, GFM2, PPIG, ICAM2, MIOS, BCAM, HNRNPU, PTPN2, ALPK1, ASCC3, BMPR1A, MPV17L2, CCDC59, FIG4, TBCK, TMEM184B, INMT, ZNF189, TTC27, YME1L1, U2SURP, MFNG, DDX18, ERLEC1, SUCO, BRWD3, PHEX, POLR2F, RUFY3, CORO1A, NCBP1, ARRDC2, DEXI, ZNG1E, FAR1, VMA22, MYCBP2, SAMD9, NAE1, ZNF37A, MAP3K6, OSBPL11, EXPH5, EIF3A, TRIP12, ANKRD17, HBS1L, ARHGAP23, ZNF559, ANG, CDC42BPA, ADIRF, FAM171B, MOSPD2, ITPKB, TSLIG3C, CFAP44, FANCD2, ZNF184, WDR17, ZNF808, RORC, TBK1, ADAM10, MALT1, SRBD1, ZMYND11, FAM133B, ACSL4, NOS1, NLRC4, CCM2L, NR1H2, RPS6KA3, ZNF451, CHN1, DDX20, SUCNR1, INTS7, SYTL2, INTS13, PLRG1, BZW1, PRPF38B, NAP1L1, FNDC3A, PAPOLA, MACC1, PPWD1, SPART, VRK2, YES1, TAP1, FANCM, VSIG1, FOXF1, ECI1, GGNBP2, PNPLA8, CEP120, LRP4, ALAS2, ME2, ERI2, SIKE1, R3HCC1L, SMAD2, TMEM216, WBP1, SNX4, SBNO1, USO1, CRNKL1, KL, PMPCB, SMARCAD1, PHF20L1, CLDN5, OTUD6B, CDR2L, DDX52, SHLD2, ZNF782, NRCAM, TEAD2, MAPRE3, PLGLB1, PGM2, CCDC18, ZNF117, NLN, BCLAF1, RPS6KC1, PXN, NBPF9, AJAP1, C3orf38, COPB1, EML3, NRIP1, CYP39A1, LRRC39, PTBP1, PSENEN, POLR2E, VWA8, MTHFD1, UBA5, TSPAN4, EIF3M, ZNF280C, GIGYF2, LIPA, PIKFYVE, HMCN1, POSTN, WDHD1, RPGRIP1L, TAF1B, PEMT, FCHO2, NMUR1, ZNF253, MMS22L, MAP4K2, TMEM222, TTC3, IQGAP2, ADD3, SKIL, NOVA2, PPP1R12A, KDELR3, TLR7, LIMA1, SH2D3C, NBAS, ITPRIP, H2AC20, TRIM33, PGGHG, HACD3, ZNF566, DIS3L, ZWILCH, CUL5, TNKS2, SUZ12, PRDX5, ITGB6, SLC7A11, POLD3, ZNF43, EDEM3, BDP1, CAPRIN1, ZFPM2, VPS45, EPAS1, ESCO2, RAD50, CKAP5, AGR2, SUPT16H, ZNF300, RLIM, NDUFA11, FKTN, ME1, ARMC7, ESAM, RPS6KA5, BAZ1B, ERO1A, HMMR, RHOT1, SLC22A17, COG5, SDCBP, PDGFB, CNNM4, SSX2IP, IGF1, NDC80, NKD1, ZNF658, CDC40, BACH1, ZDHHC18, AQP4, CYSTM1, TNFSF13B, GOLGA4, GPM6A, CASKIN2, DDX1, PIK3IP1, THAP12, MAPDA, GPN3, ACER3, MATR3, CLTC, RHBDF1, SLK, ZEB1, CA1, CTAGE9, RGPD1, NXN, COL14A1, DIAPH2, IFI16, PARP4, WRN, PLS3, ALKBH8, DNAL4, RBM39, PLEKHF1, NFXL1, SCEL, NUDT21, ZNHIT6, HIGD1B, KIF23, MPHOSPH9, KIF3A, PARP8, CCSER1, FRS2, CAMSAP2, HNRNPA3, DLD, MFN1, ZNF33A, CORIN, IFT57, MICU2, FMN1, MIS18BP1, ZNF100, CLEC3B, ZNF431, ACAT1, CFAP97, PPP1R9A, GLCE, GSTP1, FGD6, NDUFA3, CC2D2A, DXO, BTBD8, CNST, RAB27A, TDO2, PSD3, EIF5, KIFAP3, CD82, COX8A, KIF15, SMC2, DNAJB2, BNIP2, HIF3A, CDC34, BRD7, ALG11, IGSF6, JMJD1C, SCARB1, DNAJC13, SREK1IP1, PRC1, ANKRD36B, SLC39A10, SPAG9, BLOC1S6, SLU7, RBM41, RAD18, REX1BD, PIP5K1B, DEPP1, OGN, ZHX1, CCP110, FUT8, DICER1, ARRDC1, PTPN11, ATP8A1, TMEM263, DMTF1, NFE2L2, EXOC1, RASGRP3, ADGRV1, LSG1, ATP6V1D, HES1, USP1, TRIM59, FAT1, SF3A3, ECM2, ERI1, KRT7, DCK, PIK3CA, SOX7, MON2, SNX6, CHTF8, LCA5, VPS41, ZNF675, TMEM144, HNRNPA2B1, GUF1, ARFGEF1, POLA1, TMF1, CCT2, UTRN, EXOSC9, XPA, MELK, CCNG1, DDX60L, ODF2L, HNRNPA1, ZNF254, CENPU, FLOT2, OBI1, NCOA7, HIGD2A, DPYD, ACTR3, ORC4, S1PR1, CCDC88A, TRMT5, MAPK10, PLOD3, ZC3H7A, ZBTB41, HELLS, NF1, STRN, WNK3, PRPF18, SCRN3, NRN1, TUT7, DCTN3, SCUBE1, SLC12A2, PDE1A, PITPNM2, PKN1, LACTB2, KMT5B, TTC39B, HSPA9, BBX, RARS2, GDPGP1, MYO1B, FARSB, PPIP5K2, SLC10A5, ZC3H12C, KNTC1, NR1D2, SDC1, ZNF780B, ATP2C1, ADGRA2, IFI27, ESF1, TFEC, GTF3C3, PCM1, PHF3, CTSK, GSDMD, PDS5B, IPO5, PRPF40A, MANEA, ZNF33B, NOC3L, DOCK7, RECQL, CLCN3, DAB2, UBR5, TRIR, STK32A, GLIPR1, ERCC4, BMP2K, ADAM9, KPNA4, SHARPIN, CAVIN1, NUP155, WWP1, TMEM204, DENND1B, UBLCP1, CCDC141, MRPL1, SERTM1, UBR2, OXCT1, RPS6KA6, CTR9, CLEC14A, PBDC1, KLHL4, SYCP2, FLT4, FMNL2, SOCS5, BRD10, SLC4A1AP, CHEK1, SEC31A, SENP6, MNS1, GPX3, KLK11, MIS12, AKAP5, EHBP1, GNPDA2, ZNF471, CPSF3, ANKRD36, CPLANE1, SEC24D, WFDC1, PUS3, LRP5, CUL1, CBX5, PKDCC, NARS1, ADRB1, CYLD, IPO11, NUFIP1, RAB27B, RAPGEF2, TLK1, GORASP1, LYRM2, MGAT3, ARHGAP42, TAF1D, ZC3H13, NUP107, CHM, PLK4, ARRDC3, DCLK1, GTF2H3, RBM25, NMD3, PRR5L, NSMCE2, WDR13, ACADSB, NUF2, METAP2, SRFBP1, LACC1, TOP2B, SEMA6A, ZZZ3, TPR, FAM167A, ASXL2, CPNE3, RBBP6, ABHD6, AAGAB, DEK, GALNT1, KNSTRN, SPAG5, MTIF2, DNM3, SEC63, PEAR1, COLEC12, ARFIP1, PHF1, UBA6, ZNF724, ATP11B, LPCAT2, SKIC3, PLEKHA5, STT3B, CHCHD2, RIOX2, OSBPL9, HSD17B4, MPP1, NBEA, ELOVL6, SLC7A2, PEX1, MMP28, MND1, PDE8B, ZNF24, BRIP1, DNTTIP2, ARHGAP12, EFCC1, ZMPSTE24, PRR14L, ZBTB4, METAP1, GOLGA5, ACTR2, TAOK3, SACM1L, IFT81, SLC15A3, CASZ1, TUBG2, PPFIA1, RMP64, SDC3, ZNF510, ZNF860, UBR7, BANK1, SUCLA2, ARIH1, BCAT1, WDR70, DDR1, KDM6A, RABEP1, SPICE1, DOCK11, CCDC14, ERV3-1, ZNF14, ZNF141, ADSS2, ADORA2A, SHOC2, S100A4, FAP, HSPD1, PLLP, TCF12, EIF2A, BICC1, GOPC, OSBPL8, PEX3, RAD21, NFX1, CASD1, THUMPD1, MCTP2, ADAMDEC1, KMT2C, RACGAP1, PTPRO, ZNF121, SCP2, DEPDC1, UTP14A, FH, TNFSF15, SLC30A9, COPS2, MIPOL1, AAMP, HLTF, HSP90B1, CEP135, FAM204A, TASOR2, CHD2, CFH, NAALADL2, AMY2B, ZNF845, CHURC1, LRRC17, FKBP14, CIP2A, DMWD, ZNF267, PFKFB2, INTS12, LMO3, DSG2, DCPH1, CMYA5, TRIM2, ARID4A, ANKRD49, CHST1, HPCAL1, RHOC, RAB1B, PCLO, MAP9, C1GALT1, MLLT3, WASHC5, CNPPD1, FIGNL1, SEL1L, ELP1, GDPD3, TMEM178A, PIGQ, CFLAR, THAP6, NHERF2, CAVIN3, NCAM2, DAB2IP, CNTRL, FILIP1L, USP34, JMY, ZNF84, LAMA4, STRBP, ADRM1, ZBTB1, ICE1, LRIF1, ZNF665, STAM2, FER, C1orf198, MED13, DUSP8, PLOD2, SCFD1, EIF3J, TAF2, CEP290, ZNF521, RDX, TTK, ZNF426, THOC1, ZNF638, LDHB, OLFML2A, ZNF432, ZNF737, CENPF, CAPZA2, INTS15, STXBP3, FBXO5, DMXL1, AHCTF1, NAA50, RANBP6, MAP3K13, TNFRSF1B, ARRDC4, PTPRK, GRK3, KPNA3, LXN, ROS1, PUS10, TOP2A, SLC8A1, RNF19A, ACE2, RASIP1, DHX29, NBN, NOTCH4, MTM1, SYNE1, TERF1, POLR2B, ACADM, PLS1, AZI2, EIF1AX, GZMB, ECRG4, CCDC186, MTERF2, MRPL21, GDI2, BUB1, SHANK3, ZNF334, HID1, RAB35, DNAJC5B, EIF2B3, STX17, TXNDC9, PLCB4, EIF5B, RNF167, WNT7A, SOX5, NUP133, HMGN5, EEIG2, LCOR, CLIP1, BABAM1, SLC2A1, ATP6V0B, PRP4K, RAMP2, PI15, PYGO2, RFC1, MTERF1, RAB11FIP2, TIE1, HOOK3, ZNF286A, MAPK6, MMP8, RABL3, RARS1, DOCK6, CAND1, FNIP1, NLGN1, PSMD5, VPS13C, LAMA2, ZNF627, PSMC6, ACOXL, HDAC8, SOCS4, TTC21B, GFPT1, CEP70, ATP6V1C1, SLC1A3, SAMD9L, DNAJC24, TBCB, ST8SIA4, ZNF382, CKAP2L, CPM, PPIL4, SCAPER, TCP1, ZNF654, NUCB2, ZNF28, ERCC6, SQLE, BOD1L1, CAPN1, MMP16, VAMP7, C8orf34, TEC, CFTR, SEMA5A, ITSN1, ANGPTL1, TIMM22, CCNE2, HIVEP1, SMARCA1, STXBP4, CSTF3, ORM2, SSR3, DMD, CEP152, ADRA1A, ARMC8, SNRPB, LDAH, WASHC4, DNAH14, NSRP1, CCDC66, LIG4, CUL2, ITCH, ZNG1A, RB1CC1, CBX7, PLPPR4, VAMP5, ATP8B4, TMEM167A, CEP97, UGP2, EPS15, ICAM3, MLH1, RIOK3, MAP3K20, C4orf33, TMTC3, PRX, RIPK2, FNBP1L, TMEM205, GNL2, CD163, TET2, CEP112, SH2B1, KIN, NCOA4, WDR43, MAP3K7, ERGIC2, ZNF678, MATN3, ZW10, CLIC3, RGS18, FREM2, SLMAP, GEN1, ARHGAP21, BTNL9, LTV1, SWAP70, RBPJ, UFL1, NOTCH1, IPO8, FGF7, GSTM5, DYNC2H1, KIAA0825, SCAF11, STAU2, BRCA1, ATP11C, TEX10, PALD1, NPAT, RAI14, TM9SF3, BACC1, SDCCAG8, SPDL1, ZBTB11, WBP4, ADARB1, ZNF160, BAZ2B, STAG1, GPR146, UPF2, PTPN13, PXDC1, G2E3, THOC2, ADGRL4, CDC27, IWS1, RRP7A, EDF1, LAMTOR1, DNAJC2, TBX2, KIAA0586, FAS, CCDC102B, SLC41A2, CD86, CNTLN, MIMS1, CADPS2, KCNK3, VTI1B, IKZF5, PIK3C2B, ASAH1, DLG1, HNRNPR, PPP6R3, UBR3, ADK, CALD1, CREB1, FAM111A, SLC39A13, ATM, ZMYM4, AGRN, ATG5, USP25, TRAPPC6A, ANKRD28, IMMT, ENPEP, MAN1A2, SEC62, TRIP10, HIBCH, TBC1D23, LSM4, TGS1, DHX9, CARHSP1, MIER3, ZNF594, ABRAXAS2, EHF, TAX1BP1, NSMAF, PIK3C2A, KPNA1, TAOK1, GAPT, CRIP2, CORO2B, CHML, EGFL7, ATAD2B, MTMR2, ALDH3B1, CCDC25, HELZ, IMPA1, NOL11, RMND1, AP3B1, CCDC171, NOP58, H4C3, FBXL5, PHKB, TSPAN7, ARL13B, CPXM1, MAN1C1, RELA, NBEAL2, ATP6V1F, METTL14, ICE2, RGL2, GNPTAB, TOGARAM1, PAXBP1, PNN, HMGB1, PBK, ACSM3, DNAJC10, ANP32E, IFRD1, MPP7, DHX36, MRPL43, CHMP2B, CST7, WDR36, LEO1, EPHA4, NCKAP1, FXYD1, HSPA4, GULP1, HLX, PPP2R3C, RASA2, TBC1D17, RBAK, RAMP3, SSB, PIBF1, LRP10, NDRG2, HCFC2, GOLT1B, CTDSPL2, NRG3, EVI5, CWF19L2, SNX33, TXLNG, LIMS2, AHCYL2, PRKG2, ZNF93, BRMS1L, DSC2, C5, SETMAR, GALNT7, MAP3K2, RNMT, ZNF468, H1-10, CLTB, NOL8, MKI67, ZNF649, PREPL, RO60, ACAP2, TAB3, EPB41, EXOSC4, MMAA, PPP2CA, GNAI3, ALDH1L2, ACE, RIF1, CEBPZ, ACACA, SREK1, UQCRC2, ARHGAP45, VIRMA, HOOK1, MRPL42, ZNF562, ADAMTS6, IRS1, GPR162, NOP10, MLLT10, TSHZ2, PHTF2, GTF2H1, UBXN8, OPA1, JAM2, RTL8C, MYORG, ZNF480, AKAP9, ZNF708, CA4, HIF1A, PLSCR3, GRAMD2A, SMC6, ZFP62, ZUP1, SHC2, NCBP2, ACSL3, KNL1, KBTBD2, MICA, VPS35, ZNF75D, SALL2, TSLIG3A, DDX47, ANLN, PSTPIP2, AQR, ZNF799, ZNF616, PSMC2, CDKN3, TNFSF13, STARD3, AGPS, DBF4, CDKN2AIP, FERRY3, TPST2, AP3M1, LTA4H, SLTM, GPER1, CD38, SEMA4C, DMTN, RSRC2, ZNF470, CFI, SCN4B, SASS6, H2AC19, ADAT2, SLC3A2, ABITRAM, HAUS6, DLGAP5, DPP8, MCM8, IARS1, TDRD10, ATAD5, GNA11, CCPG1, AGTRAP, DDX3X, EEA1, TMX3, SCNN1B, IRAG2, MRC1, RBM27, RSF1, ADAMTS8, MBD4, FILIP1, NDST1, C19orf33, EIF3L, RSL1D1, ARMCX5, BIRC2, CENPK, MIF, EPC2, DHX15, MAGI3, CHCHD5, SRPK1, SYNGR2, LARP1B, TSPAN9, KRIT1, PTMS, NCOR1, PRKDC, RABL2B, LMO7, FXYD3, KTN1, IL18, ANAPC4, RAP1GDS1, KIF20B, CACNG4, TANK, GNPAT, ZNF148, SHCBP1, SRP72, HEY2, MYO5A, CAST, GPRIN2, COBLL1, ZNF292, TPX2, ZMYM1, COG6, ZNF91, ITGB4, TASP1, RTL8A, ZNF155, ARHGAP18, BLZF1, LRRC32, TMEM258, DNAJC28, ACOT1, PIEZO2, USP15, DZIP3, NUCLEOLIN, FCN3, RABAC1, KIAA1143, ZNF136, LARP7, EGFL6, ARL2, FAXDC2, NCOA2, CENPN, FXYD6, PPP2R5B, KANK3, WDR54, HEY1, BLTP3B, CENPW, CEP83, ARCN1, LSMEM1, RARRES2, ZFC3H1, RASEF, MSANTD4, RAP2A, ATF7IP, ORC3, FAM3A, GTF2I, MAL, CCN5, PALB2, ECHDC1, TMEM140, ZNF486, RSPRY1, CIRSR, MXRA7, LTBP3, CYSLTR1, MED6, LRPPRC, NAPG, CD84, CTNND2, CEP295, BCL7B, FAM13C, SMARCA5, ABCC9, MNDA, DNAJC7, ACADL, CERS4, NSA2, COX4I2, KANSL1L, NDST2, DDX10, ZNF134, ZNF146, CNTN1, ATRX, MYO6, NME3, TTF2, ABCE1, PCNP, ARHGEF12, ZBTB33, RFC4, ST6GALNAC6, ZNF614, SNX16, PLAA, ZNF770, GPIHBP1, LRRC40, UGGT2, USP47, SHTN1, CWC22, PIGN, MTMR6, DIS3, RMDN2, CIMAP1B, CFHR1, HINT2, CSE1L, LRRN4, MORF4L2, CANX, TBC1D15, TIGAR, LUC7L3, ZBTB35, PCF11, SGK3, SPINT2, ANXA1, BCL6B, STIL, RXFP1, RAB3GAP2, SPOPL, NPDC1, CDKL2, HNRNPH3, TRMT61B, KIF14, TSNAX, MECOM, RBBP8, RICTOR, APH1A, NBPF10, S100A3, FASTKD2, TLR2, NDRG4, SH3GLB1, DNAJC21, SAR1B, ANKIB1, ZNRD2, SHPRH, CKAP2, HSPA5, SETX, USP8, ZNF143, CST6, SLC61A1, CCSER2, MBIP, TAF7, ARB2A, DOP1A, DDX5, EHD3, ZRANB1, FANCI, PRTG, FIBIN, BRWD1, BLTP1, SLC25A29, ZFX, LARS1, SMIM15, IRF2BPL, SMU1, PIGK, ACBD5, MRPL3, ZNF347, MDM2, PRIM2, LRRC8D, WASHC1, COX6B1, ZNF558, SSR1, DDX46, LBH, REV3L, PGP, POLR3C, FRK, CHUK, TYW3, HSPA13, ZNF721, ATG3, PALS1, EPS8, LARP4, ZNF92, ASPM, N4BP2, YTHDF3, ZNF429, ZFR, ELMOD2, RESF1, KMO, QSER1, TBC1D10A, FSTL3, MEF2C, API5, G3BP2, SSBP3, CCDC15, CASK, ZNF440, CWC27, SENP3, BIRC6, RNF6, EFR3A, RAB1A, ANKRD36C, CRIP1, TWF1, PLCB1, MANBAL, TTN, ZNF813, USP32, EIF3H, GCFC2, NKAPD1, TPP2, FBXO48, DLG2, TNS2, DLL4, TLR1, ACVRL1, DCBLD2, MIA3, DCLRE1A, NXT2, ASPH, VSIR, MFAP4, ITM2A, XPOT, COIL, THAP7, SNW1, UNC13D, VPS8, CAPN7, EDRF1, BRCA2, BUB1B, SOX17, RHOG, PRKD2, PTER, TCAF2, ANKRD9, IREB2, NKIRAS1, ZNF277, CCT5, PBRM1, BCAP31, LTC4S, CDH5, PKN2, PRPF39, NBEAL1, CALU, NNT, KMT2E, POT1, FGFR4, PRMT9, CTNNB1, RABGAP1L, GPBP1, ZC3H15, PYROXD1, RABGGTB, KIAA1586, PIK3CG, TAB2, TOP1, ZNF354A, LMCD1, LGALS8, POLDIP3, BRCC3, GPS1, XRCC4, CEP350, ZRANB3, WARS2, GSKIP, TRIB2, HLA-E, IMPACT, SMPDL3A, SCN9A, FAM184A, NKD2, HSP90AA1, ANP32B, MASTL, AIMP1, ZNF260, PGGT1B, MYRF, RIOK2, REV1, DCAF6, RNH1, STARD10, COPB2, ECPAS, ZFYVE16, IL6ST, WDR41, CHD9, IFITM2, NDUFA7, PLA2G4A, HYAL2, KCNMB4, C11orf58, LPAR3, GRK5, TOR1AIP2, LMAN1, XRCC5, OXR1, PTRHD1, ETFDH, TMEM100, MFAP1, SEC23A, RIOK1, ZNF615, RSRC1, FGFR1OP2, PPP1R11, EFEMP2, SETDB2, VPS50, GPATCH2, EZH2, SMARCD2, ABRAXAS1, GAS6, TMEM147, TOM1L1, IDH1, ITSN2, MYOF, NDUFV1, BAZ1A, ZNF660, SCN1A, MS4A15, FAM111B, EXOC4, ZNF681, IRAK4, CLN3, BECN1, CEP55, ANKRD50, PAK4, SLC25A13, KYNU, ZNF322, LAMC3, ZNF570, TNPO1, MTDH, IL32, NUDT12, GBE1, SRP54, DST, RRM1, CAPRIN2, PSMD1, HNMT, WBP2, DCLRE1C, GPR34, CAB39, BLOC1S1, CERT1, TRAPPC8, NEDD1, TIMP3, TRAPPC11, EPRS1, ATP13A3, MKNK2, KLHL2, UGGT1, SPOCK2, TRIP11, HSPA12B, VPS54, FBXO38, SF3B5, ATRAID, MOB4, MLLT6, SELENOM, BROX, PWP1, TRMT10C, FXR1, CENPE, RSL24D1, GOLM1, USP44, CCDC146, SCN3A, ECD, NUP88, NUSAP1, ZNF644, TDP2, ZGRF1, GDAP2, FGD4, IQGAP1, SEMA3B, STARD8, GOLIM4, MPHOSPH10, PPP2R3A, ERBIN, DIPK1B, GCLC, EMC2, ANK2, MSH3, CDKN2A, GPATCH11, EGF, WAPL, SUCLG2, PGM3, CLINT1, CEP57, ZNF280D, TARS1, PPP4R3B, SPRTN, C2CD5, NEXN, RCE1, DAG1, BTAF1, FIS1, WDR76, NT5C2, DENND10, ZNF493, LZTFL1, HSDL2, CRYBG3, RANBP2, KIF16B, SACS, USP9X, TOPORS, KYAT3, EMD, ZNF441, ZFAND1, TRIM24, SMC5, JRKL, MPDZ, MAP3K11, FMO1, AHI1, ZNF718, SYNCRIP, ST6GALNAC2, NKG7, STK26, ZNF518B, FAM174B, RASA4, HEATR5A, YTHDC1, RAB18, KIZ, ZNF140, ODR4, ARF5, ARHGAP11A, POLK, VPS28, HDAC2, TLE5, NIPBL, CLOCK, SOS2, RRM2B, PTGFR, COX5B, ATP7A, STX19, CCDC43, TCEA1, CACNA2D1, RANBP17, CYB5R4, ARID2, COX7A1, GGTLC1, GOLGB1, CCNC, ESCO1, OLA1, ZNF75A, CCDC125, SRSF10, CCAR2, UBR1, XRCC2, DNM1L, ATP6V1A, SP100, CLIC2, ROCK1, FBXO11, CDADC1, PTCD3, BMS1, TOMM70, TAF1C, PNRC2, INVS, NFAT5, SEMA3D, ATG4A, RASSF9, MSH2, CDK1, DMPK, LYSMD3, IBTK, BNIP3L, DRAM2, APC, PUS7L, RASA1, PIK3C3, ANKRD26, FBXO30, DDIAS, DENND2A, ZNF567, ARHGAP15, FKBP1B, MMUT, PRELID1, TGFBR1, VEPH1, ANKRD12, IL13RA2, BCLAF3, TMEM109, DPP4, CPAP, MMP1, SUN2, GATA2, HIPK3, ZNF507, SYNPO, GIMAP6, SF3B1, USPL1, MTREX, PTCH2, SESTD1, PML, PSMB9, EIF2AK2, SH3GLB2, TM4SF18, DCTN4, NAA25, LRRCC1, GPCPD1, CPAMD8, MINDY4, MYO9A, AKAP6, KIF11, CLASP2, RNGTT, CEP162, SMC3, ACSS3, CCNA2, ALMS1, BCCIP, ZNF350, SULT1C4, DHRS9, SENP1, FMR1, HSPH1, CHD1, ROCK2, EIF2AK3, DOCK10, ATR, SPP1, SCYL2, ERCC6L2, TRMT112, LTN1, FAM91A1, RNF20, XRN1, ALCAM, LSM2, SNX13, ITGAV, BMAL2, AGER, THUMPD3, YWHAB, PCBP4, CACHD1, CCDC47, KIF21A, CNOT2, UBALD2, KIF5B, PHAX, ITPR2, ZNF518A, NAA15, COL6A5, ZNF354B, RAPGEF6, DENND4C, RB1, ATAD2, SNX2, TNS1, IPO7, TRPM7, NDUFS1, CLSTN1, VSIG2, DLL1, PDS5A, AOC3, PPP1R14A, ZNF10, OGFRL1, UBXN2B, ABCB7, UTP23, KIF18A, ELF1, ITGA3, ZSCAN12, ING3, LCORL, MET, FBXL3, VPS13B, EIF2S1, RAD17, RCBTB2, MMRN2, SLC6A16, ASH1L, CREBRF, PPP1R13L, ERC1, UTP20, FAM135A, PNISR, ANKEF1, NDUFS7, DMXL2, LZIC, GPR4, DHX57, SSH3, EML4, MAP7D3, RHBDD2, SECISBP2L, AP4M1, TMOD3, GORAB, EXOC6B, PAPOLG, PRELP, ZNF791, PSME4, PKIG, RELCH, ZNF302, CDKL5, HINT1, CCDC144A, SMC1A, NBPF8, SMC4, EIF2S2, PPP4R2, ST8SIA6, MTF2, EIF4B, NT5DC1, USP7, FRMD4B, FBXO45, HHIP, LGR5, MTHFD2, EFCAB13, VPS26A, MACROD2, MRE11, GCC2, FAM177A1, SPTY2D1, METRNL, CYBB, ANKMY2, KIF2A, PDGFD, OTUB1, SLC29A1, DHX32, IFT74, SLC75A1, FLRT3, FAM107A, FLYWCH2, LTBP4, SGO2, ZFHX4, HAT1, WDR75, SYAP1, HECTD1, MRPL11, WFS1, ADAM17, NIN, MTUS1, VTA1, PRKACB, CSNK1E, PLCH1, USP16, FAM151B, CD2AP, IFNAR1, KPNA2, TMEM120A, APRT, DNAJC3, NSF, PTPN4, PPT2, HOXA4, SNX10, STK38L, PRELID3B, CSDE1, TRIM44, ZNF596, COPS4, VCPIP1, ZNF525, RFESD, CLIP4, CEP170, CEP128, AGL, SYNE2, CEP78, PHF14, FAM174A, TBC1D32, TRMT11, CYP7B1, CDC5L, SCAMP3, CCNB2, CDC6, ARID4B, SLC44A2, GPR108, IDE, MDGA1, SELENON, ATL1, RPAP3, SLC22A3, RCHY1, TMEM87A, EDN1, IGBP1, DAAM1, RFC3, SDR39U1, ENOX2, BLM, CTSF, SMAD7, ELOVL1, NEMF, TBC1D8B, ATP2B1, ANKHD1, ACP3, TMEM53, H2AC6, STAG2, LTBP2, NCAPG, VPS13A, PSMD14, ELAPOR2, AP5M1, GMPS, FAM13B, FADS3, EIF3D, RFX7, ECT2, UTP25, SYF2, MED4, CYB5R3, PSAT1, GNL3, GUK1, GAS2L3, MRPS18A, GDF10, CNOT1, MGA, POGLUT1, GALNT3, ACBD3, TUT4, SLC36A4, ZNF12, PTBP2, JUND, ABCD3, RPP21, SLCO2A1, RTF1, PHIP, PJA2, TRAPPC13, RAD51AP1
Column: Table_2.XLSX-CHD-Table_S2B_2345_DEGs_detected_from_CHD-PAH

Paper: PMC8319719 (part 1 of 2)
